Gene lists read by software from the paper's tables and supplementary files (Rummagene). Names were converted to human gene symbols, whatever the organism studied; row order is not kept.

Genes (11): GYPA, PTPRC, CD19, CEACAM8, CD38, NCAM1, CD14, FUT4, IL3RA, THY1, CD34
Column: 12950_2025_483_MOESM2_ESM.xlsx-Supp_Table_3-Antibody

Paper: PMC12903497
